Paper: PMC9721342
Source: Rummagene, which extracts columns of genes from supplementary tables. Genes are given as human symbols even where the study used another organism, and not in the table's order.

Column: ieac072.pdf-15-Unnamed_0
Genes (8): ATP5PF, C2, C3, F2, F3, F5, F7, F8
